Source: Rummagene, which extracts columns of genes from supplementary tables. Genes are given as human symbols even where the study used another organism, and not in the table's order.

Genes (6): CIDEA, NR2F6, SLC27A1, TBX1, TMEM26, TNFRSF9
Column: 726_2021_2953_MOESM1_ESM.docx-0-Gene
Caption: Supplementary file1 (DOCX 3881 KB)

Paper: PMC7979618
